Paper: PMC12674334 (part 2 of 3)
Gene lists read by software from the paper's tables and supplementary files (Rummagene). Names were converted to human gene symbols, whatever the organism studied; row order is not kept.

Column: LABT_A_2295931_SM2354.xlsx-MS_profile_6-Unnamed_9
Genes (821): A2ML1, A4GALT, AANAT, ABCA1, ABCA13, ABCB1, ABCC4, ABLIM2, ABTB3, ACACB, ACAP1, ACP7, ACTN3, ACTR3B, ADAM20, ADCY7, ADGRE2, ADGRG1, ADGRG5, ADORA2B, ADORA3, ADRA2A, AFF3, AGPAT1, AGRP, AGTR2, AGXT, AHI1, AHR, AIRE, AKNA, AKR1D1, ALDH1A2, ALOX5AP, AMZ1, ANGPTL4, ANKMY1, ANKRD26, ANKRD55, AOAH, APBA1, APELA, APOBR, AQP6, ARGFX, ARHGAP15, ARHGAP21, ARHGAP24, ARHGEF1, ARHGEF3, ARHGEF40, ARID5A, ARL11, ARL4C, ARL6IP5, ARMC12, ARRDC5, ASAP1, ASTL, ATAD2B, ATP6V0A4, ATP6V0D2, ATP8B4, AXDND1, B4GALNT2, BAALC, BACE2, BANK1, BATF, BBOF1, BCAT1, BCL10, BCL2A1, BEGAIN, BEST3, BHLHE41, BIN1, BIN2, BLTP3A, BPIFB2, BRDT, BSPH1, BTBD18, BTG1, BTN1A1, C10orf105, C10orf67, C12orf60, C16orf54, C17orf113, C1orf167, C2, C20orf202, C3AR1, C4A, C4orf36, C4orf50, C8orf34, C9orf153, CACNA1I, CALHM1, CAPN11, CAPN3, CAPN6, CAPNS2, CARD9, CASR, CASS4, CATSPERT, CBLN3, CBX3, CCDC146, CCDC17, CCDC33, CCDC74B, CCIN, CCL1, CCL17, CCL2, CCL20, CCL21, CCL22, CCL3, CCN1, CCR1, CCR10, CCR4, CCR5, CCR6, CCR7, CCT6B, CD163, CD1A, CD2, CD200, CD27, CD274, CD300A, CD300C, CD300LF, CD3E, CD3G, CD4, CD40LG, CD5, CD52, CD55, CD6, CD7, CD70, CD80, CD84, CD8A, CD8B, CDH15, CDH16, CDH4, CDH8, CDKN2A, CDYL2, CEACAM20, CEACAM6, CEBPB, CEP295NL, CFAP161, CFAP44, CFAP45, CFAP95, CGA, CHGA, CHRNA1, CHST2, CHST6, CHST8, CIITA, CKMT2, CLEC2B, CLEC4E, CLEC4G, CLEC7A, CLIP4, CLU, CNGA1, CNKSR3, CNOT12, COL19A1, COTL1, COX6C, CP, CPB2, CPN1, CPT1A, CPT1C, CR1, CRHR1, CRIP3, CRLF2, CRP, CRTAM, CSF3R, CTCFL, CTLA4, CTSC, CTSW, CUX2, CXCL2, CXCL9, CXCR3, CYB5R2, CYP11A1, CYP11B1, CYP17A1, CYP4F22, CYP4V2, CYTH1, CYTIP, DAPL1, DCTD, DCUN1D3, DDIT4, DEFB103A, DGLUCY, DHRS9, DLEC1, DMRTA2, DNAH17, DNAH2, DNAI2, DNASE1L3, DNMT3L, DOCK10, DPH1, DPYS, DRC3, DRC9, DTHD1, DUSP2, DUSP4, DYNC1I1, ECT2L, EDARADD, EDEM1, EFCAB12, EGFLAM, EGR2, EIF2AK4, ELOVL3, EMB, EMX2, EN1, ENC1, ENPP7, ENTPD1, EOMES, EPG5, EPHB6, ERICH6, ERMN, ETNPPL, ETV3L, EVA1A, EVI2A, EVI2B, EYA1, FAAP20, FABP7, FAM131B, FAM167A, FAM167B, FAM170B, FAM180A, FAM180B, FAM209B, FAM219B, FAM229B, FCER2, FCMR, FCRL5, FCRL6, FGF23, FGL1, FGR, FITM1, FITM2, FKBP5, FOXN4, FOXP3, FOXQ1, FRMPD1, FUT7, FXYD3, FXYD7, FYB1, FYN, FZD10, GABRA3, GABRE, GABRP, GADL1, GAL3ST2, GALNT15, GALR1, GAPT, GATA1, GATA3, GBP5, GBP6, GCNT1, GCNT3, GDF15, GFI1, GIMAP1, GIMAP4, GIMAP6, GIMAP7, GIMAP8, GJA5, GJB2, GJB3, GJB5, GJB7, GKN2, GLUL, GOLGA7B, GPR132, GPR141, GPR152, GPR157, GPR171, GPR174, GPR183, GPR25, GPR34, GPR4, GPR62, GPR84, GPR88, GRAP2, GRIN2D, GRM5, GRXCR2, GSG1L, GZMM, HAL, HAPLN3, HCFC2, HES7, HK3, HLA-A, HLA-B, HLA-C, HLA-DOA, HLA-DOB, HLA-DQA2, HLA-DRA, HLA-DRB1, HOXA10, HOXA9, HOXC10, HOXD1, HOXD9, HRH2, HS3ST3A1, HSD11B1, HSFY1, HSPA6, HYAL3, ICAM1, ICAM5, ICOS, IDO1, IFI16, IFNG, IKBKE, IL12B, IL12RB1, IL17A, IL1B, IL1RAP, IL1RAPL1, IL2, IL22RA2, IL27, IL27RA, IL2RB, IL2RG, IL36R, IL6R, IL7R, INHBB, INSM2, INSRR, IRAK3, IRF5, IRGC, IRX2, ITGAL, ITGAM, ITGB6, ITGB7, ITIH4, ITK, ITLN2, ITPRID1, JAK3, JAKMIP1, JCHAIN, KCNE5, KCNG3, KCNIP3, KDM4D, KIRREL2, KLF11, KLF2, KLK6, KLK7, KLK9, KLRG1, KNG1, KREMEN2, KRT32, KRT71, KRT73, KRT85, KYNU, LAG3, LAIR1, LAT, LAX1, LCN15, LCP2, LDHB, LDLRAD3, LDLRAP1, LIFR, LILRA6, LILRB3, LPCAT2, LRRC71, LTK, LY6E, LY6G6F, LY6H, LY6L, LYPD1, MAB21L4, MAGEA10, MAN1C1, MANBA, MANSC1, MANSC4, MARCO, MASP2, MBD5, MCF2, MCHR1, ME3, MET, MIOX, MIXL1, MLANA, MLKL, MLN, MMEL1, MMP20, MMP25, MMP8, MORN3, MR1, MRGPRX2, MROH2A, MROH2B, MROH5, MSC, MTA3, MTIF3, MUC16, MUC19, MUC20, MYADM, MYH16, MYH9, MYL9, MYLK4, N4BP2L1, NAV3, NCF1, NCF2, NCF4, NEK3, NEK9, NFKB2, NKAIN2, NLRP12, NLRP2, NLRP3, NME8, NMUR1, NOX1, NPFFR2, NPHS1, NPM2, NPTX2, NPY, NRROS, NTN3, NUMBL, NXPE3, NYX, ODAPH, OR10G2, OR13A1, OR2D2, OR4M1, OR5K3, OR6K6, OR6N2, OSBPL10, OSM, OTULINL, P2RX5, P2RY11, P2RY12, P2RY14, P2RY6, PABPC4L, PACRG, PACS1, PARM1, PARP8, PARVB, PBDC1, PCDH7, PCDHB1, PCDHGA7, PCED1B, PDCD1, PDE11A, PDE4DIP, PDK1, PDK4, PDPN, PDZK1IP1, PEX5L, PGBD2, PGBDF, PGLYRP1, PGM3, PIK3CG, PIK3IP1, PIK3R5, PIK3R6, PILRA, PIP4K2A, PLA2G2D, PLAC8, PLBD1, PLCXD1, PLD4, PLEK, PLEKHS1, PLSCR5, PLXNC1, PMFBP1, PNMA6E, POLN, POU2AF3, POU3F1, POU5F1, PPP1R42, PPP1R9B, PRDM11, PRG4, PRKCH, PRKCQ, PROCR, PRODH2, PRR16, PRSS21, PRSS36, PRTN3, PRX, PSD2, PSTPIP1, PTGIR, PTGS2, PTHLH, PTPN22, PTPRE, PTPRU, PVRIG, R3HCC1, RAB11FIP5, RAB37, RAET1E, RAG1, RAP2A, RASA3, RASGEF1A, RBFOX1, RBM24, REEP5, RELT, REM2, RFFL, RFX8, RGS14, RGS18, RGS21, RINL, RINT1, RIPOR2, RNASEL, RND1, RNF125, RNF151, RNF212B, RNF39, RPRM, RPS4X, RRAGD, RSAD1, RUBCNL, RUFY4, RYR1, S100A4, S100B, S1PR3, SAMD9, SAMHD1, SAMSN1, SAP25, SATB1, SAXO5, SBK1, SBNO2, SCN10A, SCN2A, SCN4B, SCTR, SDC3, SDC4, SDS, SELE, SELENOW, SELL, SELPLG, SERPINA11, SERPINB9, SERPINE1, SERPING1, SESN3, SFRP5, SFTPB, SGCB, SGCG, SH2D1A, SH2D4B, SH3BP2, SHISA2, SIGLEC14, SIGLEC15, SIGLEC5, SIM1, SINHCAF, SIRPB2, SKAP1, SLA2, SLAMF1, SLAMF6, SLAMF7, SLAMF8, SLC11A1, SLC1A2, SLC22A7, SLC25A53, SLC26A4, SLC30A8, SLC35D2, SLC43A3, SLC4A11, SLC4A9, SLC5A10, SLC6A1, SLC6A12, SLC7A3, SLC9A9, SLCO1A2, SLCO3A1, SLCO5A1, SLITRK5, SMAP2, SMIM10L2A, SMIM33, SMIM9, SNX22, SNX31, SOCS3, SP140, SP140L, SPOCK2, SPP1, SPSB1, SPTAN1, SRGN, SSBP3, SSC4D, SSH2, ST3GAL1, ST6GALNAC2, STAP1, STARD6, STAT4, STAT5A, STC1, STEAP4, STK33, STKLD1, STRA6, SUB1, SULT2B1, SUN3, SVEP1, SYTL3, TARS3, TAS2R42, TBC1D2B, TBC1D4, TBX21, TBXAS1, TDRD1, TDRD5, TEKT5, TENM2, TESPA1, TET1, TET3, TEX44, TG, TGFB1, TGM1, TGM5, THAP8, THEMIS, THEMIS2, TIFAB, TLR10, TLR2, TLR7, TLX1, TLX3, TMEM270, TMEM71, TMEM91, TMPRSS3, TMSB15B, TNFAIP2, TNFAIP3, TNFRSF13B, TNFRSF19, TNFRSF1B, TNFRSF25, TNFRSF6B, TNFRSF8, TNFSF11, TNFSF14, TNFSF8, TNFSF9, TNIP3, TNS2, TOR1AIP1, TOX, TPH2, TRAF1, TRAM1L1, TRB, TREML2, TRERF1, TRH, TSGA13, TSNAXIP1, TSPAN32, TSPAN5, TTC28, TTLL8, TXK, TXNIP, UBXN11, UMODL1, UPB1, UPK2, USF3, USH2A, UST, VANGL2, VCAM1, VGLL1, VSTM1, VSTM2B, WDCP, WDFY1, WDR72, WIZ, WNT16, WNT7B, XDH, XKRX, ZAP70, ZBTB16, ZBTB46, ZCCHC18, ZDBF2, ZFR2, ZNF251, ZNF420, ZNF467, ZNF488, ZNF541, ZNF594, ZNF607, ZYX

Column: LABT_A_2295931_SM2354.xlsx-MS_profile_7-Unnamed_9
Genes (132): ABCG1, ACSF2, ADAM18, ADRA1B, ALDH3A1, ALPK3, AMBN, APOD, ASB11, BAZ2B, BHLHA15, BNIP2, C1QB, C5orf47, CCDC87, CD5L, CEACAM19, CEACAM21, CFAP157, CFAP99, CLDN18, CLDN22, CLDND2, COL22A1, CRB1, CRB2, CRYBA4, CSF2, CTSS, CTSZ, CXorf49, CYP21A2, DDX4, DEFB1, DMAC1, DMRTB1, DPEP3, DSPP, EPO, ERBB4, ERVV-2, ESR1, FAM20A, FAM89B, FANCD2OS, FSIP1, FUT9, GABRQ, GALNTL6, GIMAP1, GNGT2, GPHA2, GPR135, GPR82, GRK7, GZMK, HCAR1, HJURP, HLA-DRB1, HMOX1, HTR3C, INSL5, KBTBD12, KCNE1, KCNJ10, KEL, LIME1, LRGUK, LSP1, MYO1F, MZB1, NAPSA, NCR1, NEU4, NME9, NUPR2, OR10AD1, OR6C3, OR6K3, OR6N2, PCDHA11, PCDHA13, PGLYRP2, PLAT, PLIN5, POLR2L, PREX1, PRSS16, PRSS58, PRTG, PTCRA, PTH1R, RASL10A, RAX, RBM3, RBPJL, RFLNA, RGS9, RPS11, RPS21, SAMD3, SAXO2, SGPP2, SH3TC2, SLC17A3, SLC1A7, SLC5A2, SLC9B1, SPAG17, SPATA18, SPIC, TFEC, TIGIT, TMC1, TMCO2, TMEM229B, TMEM266, TMPRSS15, TNFRSF17, TRB, TREH, TREM1, TRPM2, TSPEAR, TUBB2A, TXNDC5, UQCRH, VAMP5, WDR59, ZCWPW1, ZNF296, ZNF572

Column: LABT_A_2295931_SM2353.xlsx-LW_profile_0-Unnamed_10
Genes (373): A4GNT, ABCB10, ABHD1, ABHD3, ABHD5, ABHD6, ACE, ADAMTS19, ADAP1, ADCY9, ADGRG6, AGR2, AIFM2, AK3, ALDH18A1, ALDH2, ALKAL2, ANKRD6, ANXA13, APOA1, APOA4, APOC3, ARHGEF38, ATP1A1, ATP2C1, AVPI1, AZGP1, B3GALNT2, B4GALT5, BBLN, BCR, BMP2, BNIP5, BSG, BST1, BTN1A1, BTN3A3, C11orf52, C1orf115, C2CD4A, C3orf52, C4orf33, C5orf63, C6, C6orf132, C9orf152, CACYBP, CALCA, CARD10, CASP6, CCDC186, CCDC198, CCL20, CDC42BPG, CDC42EP5, CDC50B, CDH1, CEACAM1, CEACAM19, CEBPG, CEP170B, CER1, CFTR, CHCHD10, CHGA, CHLSN, CHST4, CIMAP3, CISD1, CITED4, CLCA1, CLCA2, CLEC4A, CMPK1, CMPK2, CNDP1, CNKSR1, CNNM1, COX16, COXFA4L3, CRACD, CREB3L1, CRYZ, CTRB1, CTSL, CYCS, CYP2J2, CYP2R1, CYP4F3, CYP51A1, DDR1, DGAT2, DHCR7, DIO1, DMBT1, DNAH1, DNAJB1, DOK4, DPRX, DSC1, DUSP16, EDN3, EFNB1, EHF, ELAPOR1, ELOVL6, ENPP3, ENPP4, ENTPD2, ENTPD6, EPHB2, ETNK2, EXT2, F11R, FAM161B, FAM169A, FAM177A1, FAM177B, FAM234A, FAT1, FCN2, FER1L6, FERMT1, FFAR2, FGFR4, FHL2, FOXA2, FRAT1, FRAT2, FRMD1, FRRS1, FTL, FUT2, GALNT4, GCAT, GCKR, GDPD5, GFPT1, GKAP1, GLRX2, GOLM1, GPAT3, GPD1, GPR155, GPR39, GPT2, GSDMD, GTF2IRD1, GUCA2A, HABP2, HDAC11, HINT3, HSD11B2, HSP90B1, HSPA1L, HSPA4, HSPA5, HSPD1, HSPE1, HTR1D, HYAL2, IGSF9, IHH, INSIG1, INSIG2, IPMK, ISX, KCNG3, KCNJ16, KCNK1, KCNK5, KDELR2, KDF1, KIF21A, KLB, KLF3, KLF4, KRT79, LAMB3, LAPTM4B, LCN15, LCT, LDLR, LENG9, LGALS2, LGR5, LILRA2, LMO7, LNX1, LRATD2, LRRC2, LZIC, MAB21L3, MAMDC4, MAP3K21, MB21D2, MBOAT7, MCEMP1, MELTF, MESP1, METRNL, MGAT3, MIA2, MINPP1, MLX, MMP1, MMP12, MNMIP1, MPZL2, MPZL3, MRO, MS4A10, MSMO1, MTERF2, MTFP1, MUC13, MUC20, MYCN, MYO10, NBPF6, NCKAP1, NDFIP2, NECAP1, NECTIN1, NET1, NEU1, NEUROD1, NHSL1, NIPSNAP3A, NLRP12, NMRAL1, NTS, NUAK2, NUMB, OAS1, OAS2, OLFM4, OPLAH, OSGIN1, OTOP3, PALS1, PARD6B, PATJ, PCBD2, PCDH1, PCSK1, PDZK1IP1, PEMT, PF4, PFKFB3, PGCKA1, PGM3, PGRMC1, PHETA1, PIK3C2G, PIP5K1B, PIPOX, PLEKHA7, PLEKHG3, PLXNB2, PNLIPRP2, POR, PPARGC1A, PPM1H, PPM1L, PPP2R2C, PRKG2, PRR15, PRR15L, PRRG4, PSPH, PTGES, PTGR2, PTPRH, PVR, PYY, RAB11FIP3, RAB25, RAB5B, RASSF6, RELCH, RETN, RHOC, RHOU, RNF128, RNFT1, RTKN, RTL4, RTP3, S100A10, SACK1B, SELENOP, SEMA3B, SEMA6A, SESN2, SHH, SHPK, SHROOM2, SIRAL1, SLC12A2, SLC13A1, SLC15A5, SLC16A5, SLC19A1, SLC22A4, SLC25A45, SLC28A3, SLC2A8, SLC30A4, SLC31A1, SLC35F2, SLC35F5, SLC39A4, SLC52A3, SLC5A4, SLC5A6, SLC67A2, SLC6A14, SLC6A8, SLC7A7, SLFN14, SMPDL3A, SOCS6, SORCS2, SPATS2L, SPIRE2, SPRY3, SPTLC1, SRXN1, SSTR1, STARD4, STXBP5L, SYTL5, TAX1BP3, TC2N, TH, TICAM1, TIMM21, TINAG, TJP2, TM9SF2, TMC7, TMCC3, TMEM139, TMEM144, TMEM33, TMEM37, TMEM72, TMLHE, TMPRSS2, TNFRSF11A, TNK1, TOX3, TRIM10, TRPM6, TRPM8, TSKU, TSPAN13, TSPAN15, TSPAN6, TUFT1, TWF1, UQCR10, VNN1, WDR64, WWC1, ZBBX, ZFPM1, ZFTRAF1, ZNF2, ZNF267, ZNF510, ZSWIM5

Column: LABT_A_2295931_SM2353.xlsx-LW_profile_1-Unnamed_10
Genes (64): ALAS2, AMACR, ANXA3, APLN, ARHGEF28, ATP1B3, BCL2L13, C8orf48, CCK, CD1E, CDKN1A, CDR2, CERS6, CHP2, CIDEC, CKB, CLECL1, CXCL6, CXCR2, DARS2, DNAJA1, EDA, EFNA1, EVA1A, F2RL3, GSTO2, HBB, HES2, HSP90AA1, HSPA1B, HSPA4L, HSPA6, HSPB1, HSPH1, KCNE3, KCNJ12, LRRC73, MARF1, MET, MGAT4C, MMP13, NIPAL1, NOX1, ORMDL1, P4HA2, PLOD1, PLOD2, PPIC, RAI14, RARRES1, SC5D, SERPINH1, SMCO3, STIP1, STON2, STYK1, TLL2, TMPRSS3, TPPP, UBTD1, WNT11, ZFAND2A, ZNF132, ZNF555

Column: LABT_A_2295931_SM2353.xlsx-LW_profile_2-Unnamed_10
Genes (288): ABCC4, ABCC5, ACTA2, ACTC1, ACTN2, ACTR3B, ADAM12, ADAMDEC1, ADAMTS12, ADAMTS14, ADAMTS5, ADAMTS9, ADGRA2, ADGRB3, ADGRF5, ADRA1A, AJUBA, AKAP19, ANGPT1, ANGPT2, ANOS1, ANTXR1, AOC3, APLP2, ARHGAP29, ARL13B, ARMH4, ASPN, ASTN1, ATP1A3, BAG3, C1QTNF2, C1QTNF3, CACNA1C, CACNA1E, CACNA2D3, CACNB3, CALD1, CALHM5, CCBE1, CCDC80, CCN2, CCR4, CDC42EP3, CDH3, CDH8, CHST7, CKM, CLEC1A, CNN3, CNTFR, COL16A1, COL1A1, COL24A1, COL27A1, COL4A1, COL4A2, COL4A5, COL5A2, COL5A3, CPA6, CRISPLD2, CRYAB, CSF2RB, CSPG4, CX3CR1, CYP1B1, DACT1, DCC, DCDC2, DENND2A, DES, DGKB, DGKH, DIPK2B, DNAJA4, DPT, DST, DSTN, DUSP3, DZIP1, EFEMP2, EGFL7, EMILIN1, ENG, EPAS1, ERG, ESAM, ESRRB, EVC, F2RL2, FAM124B, FBN2, FHL5, FIBIN, FIGN, FKBP14, FKBP9, FLT1, FMOD, FN1, FNDC1, FOLR2, FOXF1, FRMD6, FRY, FSIP2, FSTL3, FSTL5, FZD4, GAA, GABARAPL1, GDF10, GFAP, GJA1, GLI2, GLIS3, GNG11, GPR173, GPX7, GPX8, GRIA1, GTF2A1L, HACD1, HAND2, HECTD2, HOMER2, HSPA12A, HSPB8, IGFBP6, ITGA5, KCNH2, KCNMB1, KDR, KIF1A, KIF1C, KIF5C, KLHL38, KLHL42, LAMC3, LARGE1, LATS2, LGALS1, LHFPL6, LIMCH1, LINGO1, LMCD1, LRP12, LRRC10B, LRRC3B, MAGED4, MAGEL2, MANEAL, MARK1, MCAM, METTL24, MLLT11, MMP16, MMP9, MOXD1, MRAS, N4BP3, NAV1, NCAM1, NEFL, NEFM, NEGR1, NES, NID1, NID2, NOVA2, NOX4, NPR3, NTF3, OLFML3, OR2G6, OTUD7A, PAK3, PALD1, PARVB, PCDH18, PCDHB15, PCDHB2, PCDHGA3, PCNX2, PCSK1N, PDE4C, PDGFB, PDGFRA, PDGFRB, PDLIM3, PDZD2, PDZRN3, PHACTR1, PI15, PKD2, PLAUR, PLPP1, PLPPR1, PLSCR4, PM20D1, PODN, POFUT3, POPDC1, POPDC3, POSTN, PPFIBP1, PPP1R3B, PPP1R3C, PRICKLE1, PRKD1, PRKG1, PRNP, PRPH, PRUNE2, PTGFR, PTPRB, PTPRS, RASD2, RASL11A, RASSF8, RASSF9, RCN3, RGS4, ROBO4, ROR2, RORB, RP2, RUSC2, S100A2, SAMD11, SBSPON, SCRN1, SEMA3C, SGCD, SHF, SHROOM4, SKIDA1, SLC22A3, SLC35F1, SLC39A8, SLC5A3, SNCG, SORCS1, SOX18, SPON1, SPRY4, SPX, STAB2, STBD1, STK32A, STUM, SYNC, TBX2, TCIM, TEAD1, TFPI2, TGFBI, THBD, THBS1, THSD1, THSD4, TM6SF1, TMEM117, TMEM132B, TMEM178B, TMEM179B, TMEM215, TMEM240, TMEM35A, TMEM45A, TMEM47, TNXB, TPPP3, TWIST1, ULK2, UNC5C, USP13, WFDC1, WLS, WWC3, ZBTB16, ZC3HAV1L, ZNF239, ZNF462, ZNF510, ZNF564, ZNF660

Column: LABT_A_2295931_SM2353.xlsx-LW_profile_3-Unnamed_10
Genes (815): A1CF, AADAC, ABAT, ABCA5, ABCB1, ABCC2, ABCC3, ABCC4, ABCC6, ABCD3, ABCD4, ABCG2, ABCG5, ABCG8, ABHD10, ABHD17B, ACAD11, ACADM, ACE2, ACKR4, ACP2, ACP6, ACSL3, ACVR1B, ACY1, ADCK5, ADGRF1, ADGRG7, ADTRP, AGMAT, AGMO, AGPAT2, AIG1, AKR1C3, AKR1E2, AKR7A2, ALDH1A1, ALDH1B1, ALDH5A1, ALDH9A1, ALDOB, ALPI, ALPK1, ALS2CL, AMN, AMT, ANKRD22, ANKRD9, ANKS4B, ANO9, ANPEP, ANXA4, AOC1, AP1M2, APOB, APOBEC1, APOL3, AQP10, AQP11, AQP8, AREG, ARHGAP8, ARHGEF11, ARHGEF16, ARHGEF19, ARHGEF5, ARL14, AS3MT, ASB13, ASB4, ASIC5, ASRGL1, ASS1, ATOX1, ATP10B, ATP1B1, ATP2A1, ATP2B1, ATP2C2, ATP5MC1, ATP5MG, ATP8B1, B3GNT5, B3GNT8, B4GALNT2, BAIAP2L2, BCL2L14, BCL2L15, BCO2, BDH2, BEST4, BKGD, BMP8A, BPI, BPNT1, BRI3, BRI3BP, BSPRY, BTBD3, BTN1A1, BTN3A3, BTNL2, C1RL, C1orf210, C3, C4BPA, C4BPB, C5, CA12, CALML4, CAMSAP3, CAPN5, CAPN9, CARMIL1, CARNMT1, CASP14, CASP7, CBR1, CCDC120, CCDC68, CCDC71L, CCDC85C, CCDC88C, CCL25, CD200R1, CD82, CDCP1, CDH17, CDHR2, CDHR5, CDKN2B, CDS1, CDX2, CEBPA, CES1, CES3, CFB, CFH, CFI, CFP, CGAS, CGN, CHMP4C, CHPT1, CIB1, CIDEB, CISD3, CLCA4, CLCN2, CLCNKA, CLDN15, CLDN2, CLDN3, CLDN4, CLDN7, CLMN, CLRN3, CMBL, CNDP2, COA4, COL17A1, CORO2A, CPO, CPS1, CPTP, CRACDL, CRACR2B, CRB3, CREB3L3, CROT, CRYBG1, CRYBG2, CRYL1, CTH, CTRB1, CTSO, CUBN, CXCL11, CYB5A, CYBB, CYP2C18, CYP2J2, CYP2W1, CYP4F2, DAB1, DAO, DDC, DDX60, DEGS2, DEPDC7, DGAT1, DHDH, DHRS1, DHRS11, DHRS4, DHX9, DISP2, DNAH12, DNAJB7, DNAJC22, DOLPP1, DPEP1, DPP3, DPP4, DQX1, DRG2, DSC2, DSG2, DSP, DTX3L, DUSP5, EBPL, ECHDC2, EDN2, EHHADH, ELMO3, ELOVL7, ENDOG, ENGASE, ENPEP, ENTPD5, ENTPD8, EPCAM, EPHA1, EPPK1, EPS8L2, EPS8L3, ERBB2, ERBB3, EREG, ERICH4, ERN2, ERP29, ESPN, ESRP1, ETV7, EXOC3L4, EXPH5, EXT1, F11, F2RL1, F8A1, FA2H, FAABTP, FAAH, FABP1, FABP2, FAM110C, FAM131C, FAM135A, FAM3D, FBP1, FBP2, FBXW9, FCGBP, FCGRT, FCN1, FGFR3, FLRT3, FMO5, FOXA3, FOXP4, FYB2, FZD5, GABRA4, GAK, GAL3ST1, GALE, GALK1, GALM, GALNT3, GALT, GAS2L3, GATA4, GATA5, GATA6, GBA3, GBP2, GCLC, GCNT3, GDA, GDPD1, GDPD2, GDPD3, GFRA3, GFUS, GGACT, GGH, GGT1, GHRL, GIMD1, GIPC2, GJB1, GK, GLOD5, GLTPD2, GLYCTK, GMPPB, GNA11, GOLT1A, GP6, GPD1L, GPR160, GPT, GRAMD1C, GRB7, GRHL2, GSDMB, GSTA1, GSTA2, GSTK1, GSTM1, GSTO1, GUCA1A, GUCA2B, GUCY2C, GYG2, HAAO, HACL2, HAPLN4, HDHD3, HEPACAM2, HEPH, HERC5, HFE, HGSNAT, HHLA2, HNF1A, HNF1B, HNF4A, HNF4G, HOOK1, HOOK2, HS1BP3, HSD17B11, HSD17B12, HSD17B2, HYAL1, IDH1, IDNK, IFI44L, IFI6, IFIH1, IFIT1, IFIT2, IFIT3, IFIT5, IFNE, IFNLR1, IGSF23, IL22RA1, IL7, ILDR1, IRF6, IRF7, ISG15, ISG20, ITGA2, ITGA3, ITGA6, ITGB6, ITLN2, IYD, KCNJ13, KCNN4, KCNQ1, KCTD14, KGD4, KHK, KLF5, KLHL25, KLRD1, KRT18, KRT19, KRT20, KRT8, KRTCAP3, KSR1, LAD1, LBP, LCT, LDHD, LEAP2, LEMD2, LGALS3, LGALS4, LGALS8, LGALS9, LGR4, LHPP, LIPH, LLGL2, LMNA, LRAT, LRATD1, LRRC19, LRRC31, LRRC34, LRRC66, LYPD6B, LYPD8, MAFK, MAL2, MALRD1, MAN1A1, MAN1B1, MAOB, MAP7, MAPK13, MAPK6, MARVELD2, MASP1, MAT1A, MCOLN2, MDH1, MEP1A, MEP1B, MFSD12, MFSD2A, MFSD6L, MGAM, MGAT4A, MGME1, MGST1, MGST2, MICAL2, MISP, MKRN2OS, MLC1, MME, MMP15, MMP20, MNX1, MOB3B, MOGAT1, MOGAT2, MPG, MPP1, MRPS5, MS4A12, MS4A8, MST1R, MTFR1, MTMR11, MTTP, MX1, MX2, MXD1, MYB, MYH14, MYO15B, MYO1A, MYO1D, MYO5B, MYO5C, MYO6, MYO7B, MYORG, MYRF, MYRFL, NAALADL1, NADK2, NADSYN1, NAGS, NAPRT, NAT1, NCCRP1, NDUFB2, NEURL3, NFE2L2, NGEF, NHERF1, NHERF4, NHSL3, NIT1, NLRP6, NMNAT1, NOXA1, NPC1L1, NQO2, NR0B2, NR1H4, NR1I2, NR1I3, NR2F6, NR5A2, NT5C3A, NT5DC1, NUDT12, NUDT19, OASL, OAT, OCLN, ONECUT2, OSR2, OTC, OVCA2, P2RY2, P4HB, PAFAH2, PAPSS2, PARP12, PARP15, PARP3, PARP9, PCCB, PCDH8, PCK1, PCK2, PCSK5, PDE12, PDE8B, PDSS1, PDXK, PDXP, PDZK1, PEPD, PERP, PEX11A, PGAP6, PGLYRP2, PHACTR4, PHLDA2, PIGR, PIH1D2, PIP4K2C, PIPOX, PIWIL2, PKLR, PKP2, PKP3, PLA1A, PLA2G12B, PLA2G4F, PLB1, PLCB3, PLCH1, PLD1, PLEKHG6, PLEKHN1, PLIN2, PLIN3, PLLP, PLP2, PLPP2, PLS1, PLSCR2, PM20D2, PMEL, PNPLA7, POF1B, PPP1R14D, PPP1R1B, PRADC1, PRAP1, PRDX1, PRKAB2, PRODH, PRR13, PSMB9, PSMD11, PSMD13, PTGES2, PTGR1, PTK6, PTPN18, PTPN3, PTPRF, PTPRR, PWWP2B, PYCARD, R3HCC1, RAB17, RAB26, RAB27B, RAPGEFL1, RARB, RASEF, RBM47, RBP2, RDH11, RDH5, REEP6, REG4, RETNLB, RHBG, RHOD, RHPN1, RHPN2, RIGI, RIPK3, RMDN3, RNASEL, RNF186, RNF43, ROS1, RSAD2, RTL8A, RTP4, S100A14, S100G, SACK1E, SACK1G, SATL1, SCIN, SCP2, SCRN2, SDC1, SDCBP2, SDSL, SEC14L2, SEC16B, SEL1L3, SEPHS2, SERINC2, SERPINB1, SERPINF2, SFTPD, SFXN5, SGMS2, SH2D3A, SH2D4A, SH3GL2, SH3YL1, SHMT1, SHROOM3, SI, SLC10A2, SLC10A5, SLC13A2, SLC16A10, SLC18B1, SLC19A3, SLC1A1, SLC22A13, SLC22A5, SLC24A4, SLC25A13, SLC25A15, SLC25A22, SLC25A34, SLC25A5, SLC27A2, SLC27A4, SLC28A1, SLC2A2, SLC2A5, SLC2A7, SLC30A1, SLC30A10, SLC34A3, SLC35A3, SLC35B1, SLC35C1, SLC35E3, SLC35G1, SLC37A4, SLC39A14, SLC39A5, SLC3A1, SLC44A4, SLC46A1, SLC46A3, SLC4A4, SLC51A, SLC51B, SLC5A1, SLC5A11, SLC5A8, SLC5A9, SLC67A1, SLC6A20, SLC6A4, SLC7A3, SLC7A9, SLC9A2, SLPI, SMIM15, SMIM20, SMIM22, SMIM24, SMLR1, SMOC2, SMPD2, SMPDL3B, SOAT2, SOD3, SORD, SORT1, SOWAHB, SOWAHD, SOX6, SPDEF, SPHK2, SPINK1, SPINK4, SPINT1, SPINT2, SPPL2A, SPTSSA, SRD5A1, ST14, ST6GALNAC1, STAP2, STOX1, SULT1B1, SULT1E1, SURF4, SUV39H2, SYNPO, TAP2, TBC1D13, TCAF2, TCEA3, TCN1, TDP2, TDRD6, TDRD7, TERT, TESK2, TEX12, TFF2, TFF3, TGFA, TGM3, THNSL2, TJP3, TKFC, TLCD4, TLDC2, TM2D2, TM4SF20, TM4SF4, TM4SF5, TM6SF2, TMBIM4, TMC4, TMC5, TMEM115, TMEM120A, TMEM125, TMEM128, TMEM150B, TMEM171, TMEM184A, TMEM236, TMEM252, TMEM253, TMEM258, TMEM41A, TMEM42, TMEM45B, TMEM53, TMEM54, TMEM79, TMEM82, TMEM92, TMEM98, TMIGD1, TMPRSS15, TOM1L1, TOPAZ1, TP53I3, TPH1, TPK1, TPMT, TRAPPC6A, TREH, TREX1, TRIB3, TRIM15, TRIM26, TRIM36, TRIM40, TRIM7, TRIM72, TRMT61A, TRPM4, TRPT1, TRPV6, TST, TSTD1, TTC22, TUBAL3, UGDH, UGT1A3, UGT2A3, UGT8, UNC5CL, UNC93A, UPP2, UQCC3, USP18, USP33, USP43, VDR, VIL1, VILL, VIPR1, VPS54, WASHC2A, WDR72, WNT16, XAF1, XKR9, XKRX, XPNPEP1, XYLB, YBX2, YES1, ZBP1, ZNF514, ZNF664, ZNHIT2, ZSWIM7

Column: LABT_A_2295931_SM2353.xlsx-LW_profile_4-Unnamed_10
Genes (957): A2M, ABCA10, ABCA6, ABCA8, ABCA9, ABCC4, ABCC9, ABI2, ABI3BP, ABLIM2, ABLIM3, ABTB3, ACAN, ACOXL, ACTB, ACTG2, ACTN1, ADAM22, ADAM33, ADAM7, ADAMTS16, ADAMTS18, ADAMTS8, ADAMTSL1, ADAMTSL3, ADARB1, ADCY5, ADCY8, ADGRE2, ADGRG5, ADGRL1, ADRB3, ADRM1, ADSS1, AFAP1, AGL, AHDC1, AHNAK, AHNAK2, AK4, AKAP12, AKAP6, AKT3, ALPK2, AMOTL1, ANGPTL1, ANGPTL2, ANKRD26, ANKRD55, ANKS6, ANO1, ANO3, ANO6, ANXA6, ANXA8, AOX1, APBA1, APBB1, APBB2, AR, ARHGAP23, ARHGAP24, ARHGAP31, ARHGAP6, ARHGEF10, ARHGEF17, ARHGEF40, ARHGEF9, ARL6IP5, ARMC2, ASAP1, ASB2, ATN1, ATP1A2, ATP1B2, ATP2B2, ATP6V0A4, ATRNL1, B3GALNT1, B3GALT1, B3GLCT, B3GNT9, BANK1, BBS1, BCAM, BCHE, BGN, BICD1, BIN1, BMAL2, BOC, BOK, BTC, BTNL9, C11orf96, C19orf44, C1orf21, C1orf216, C4orf36, C5AR1, CA10, CA11, CA14, CA5B, CACNA1H, CACNB1, CACNB2, CALHM1, CAMK1, CAMK2A, CAMK2G, CAMKK1, CAMKK2, CAP2, CAPN2, CASQ2, CASS4, CATSPERG, CAV1, CAVIN3, CC2D2A, CCDC102A, CCDC136, CCDC141, CCDC170, CCDC60, CCDC8, CCDC9B, CCL21, CCM2L, CCR8, CD109, CD27, CD300LG, CD40LG, CD5, CD52, CD55, CD6, CD8B, CDH11, CDH13, CDH18, CDH19, CDH2, CDH23, CDHR1, CDK9, CDKL1, CDKL5, CDNF, CDON, CEL, CEP112, CEP126, CFAP418, CFAP46, CFAP70, CFL2, CHD5, CHL1, CHN1, CHODL, CHRDL1, CHRM2, CHST3, CIART, CLDN5, CLIP4, CMA1, CNN1, CNNM2, CNOT12, CNPY4, CNRIP1, CNTN1, CNTNAP1, CNTNAP4, COL11A1, COL12A1, COL14A1, COL21A1, COL25A1, COL28A1, COL4A4, COL6A1, COL6A3, COL6A5, COL8A1, COLGALT2, COPRS, COPZ2, CORO1C, CORO2B, CPE, CPED1, CPLANE1, CPT1B, CPXM1, CPXM2, CREB5, CRTC3, CRYBG3, CSDC2, CTNNA3, CTNNAL1, CTR9, CTSW, CX3CL1, CYB5R3, CYGB, CYP11A1, CYS1, DACT3, DAPL1, DBP, DCBLD2, DCLK1, DCN, DDIT4L, DDR2, DGKE, DGKG, DGKI, DHRS7, DIP2C, DKK3, DLC1, DLG2, DLG4, DLGAP1, DMPK, DNAAF9, DNAH17, DNAJC27, DNASE1L3, DNM1, DNM3, DOCK3, DPP6, DPP7, DPYS, DPYSL3, DSEL, DSTYK, DYNC1I1, DYNLT3, DZIP1L, EBF2, ECM2, EDN1, EDNRA, EFHC1, EFHD1, EGR1, EHD2, EID1, ELMOD1, ELN, ELOVL2, EMILIN2, EMILIN3, EML1, EMP3, ENOX1, ENPP2, ENPP6, ENTPD1, ENTREP3, EOGT, EOMES, EPB41L2, EPHB1, EPHB6, EPHX2, EPM2A, EVC2, EYA1, F8, FABP4, FABP5, FAM107A, FAM110B, FAM117A, FAM124A, FAM13C, FAM149A, FAM180A, FAM222B, FAP, FAT4, FAU, FBLN5, FBXL22, FBXO32, FCRL5, FERMT2, FEZ1, FGD5, FGF7, FHL1, FHL3, FILIP1, FKBP10, FKBP7, FLNA, FLNC, FLRT2, FLYWCH1, FMC1, FNIP2, FRAS1, FREM1, FRMD3, FRZB, FSCN2, FSTL1, FUT7, FXYD7, FYN, FZD10, FZD7, GALNT13, GALNT16, GALNT17, GALNT18, GALR1, GAS1, GATA3, GCNT1, GCNT2, GEM, GEMIN6, GFPT2, GIPC3, GJC1, GLDN, GLIS2, GNAO1, GNAT1, GNG7, GNG8, GPC6, GPR141, GPR15, GPR153, GPR158, GPR161, GPR162, GPR176, GPR20, GPR21, GPR37, GPRASP3, GPX1, GRAP2, GREB1L, GREM1, GRID1, GRIK3, GSTA4, GUCY1A1, GULP1, HABP4, HAND1, HEPACAM, HEY2, HEYL, HIF3A, HLA-DRA, HLA-DRB1, HMCN2, HOXA10, HOXA5, HOXA6, HOXA9, HOXB7, HOXB8, HOXC10, HOXC6, HOXD3, HOXD8, HOXD9, HPSE2, HS3ST2, HSPA12B, HSPB6, HSPB7, HSPG2, HTR1B, HTR2A, HTR2B, ID3, IER3, IFT140, IGDCC3, IGF2, IGIP, IGSF10, IGSF11, IGSF9B, IL17D, IL17RD, IL1R1, IL1RAPL1, IL33, IL33R, INF2, INPP5A, INPPL1, INVS, IRAG1, IRX3, ISLR, ISM1, ITGA1, ITGA7, ITGA8, ITGB7, ITGBL1, ITIH5, ITK, JADE1, JAG2, JAM2, JAM3, JAZF1, JCAD, KALRN, KANK1, KANK2, KBTBD12, KCNA2, KCNAB1, KCNB1, KCND3, KCNIP3, KCNIP4, KCNJ2, KCNK2, KCNMA1, KCNN3, KCNQ4, KCNS3, KCTD15, KIAA0408, KIAA1549, KIAA1614, KIF3C, KLC1, KLF12, KLF9, KLHDC8B, KLHL23, KLHL29, KLHL40, KLK7, L1CAM, LAMA1, LAMA2, LAMA5, LAMB2, LAMB4, LARP6, LAYN, LCP2, LDB2, LDB3, LDLRAD3, LIFR, LIMS2, LIX1L, LMTK1, LONRF2, LONRF3, LOXL3, LOXL4, LPAR5, LPCAT4, LRCH2, LRIG1, LRP1B, LRP2, LRRC8C, LRRIQ3, LRRN2, LRRTM4, LTBP1, LTBP2, LTBP3, LURAP1, LVRN, LYNX1, LYPD6, MACF1, MAGEA10, MAGI2, MAK, MAL, MANBA, MAP1A, MAP1B, MAP3K12, MAP7D3, MAPK10, MAPRE3, MATN2, MBD5, MCF2, MCF2L2, MCTP1, MDFI, MEF2A, MEIS1, MEIS2, MEOX1, MEOX2, MFAP5, MGP, MICAL3, MID2, MISP3, MKRN3, MKS1, MMP14, MMP28, MMRN2, MN1, MRC1, MRGPRF, MSN, MSRB3, MTHFR, MTR, MTSS2, MTURN, MTUS2, MUSK, MXRA8, MYADM, MYH11, MYL9, MYLK, MYOC, MYOF, MYOM1, N4BP2L1, NAAA, NAALAD2, NACAD, NAP1L2, NAV2, NAV3, NCOR2, NDP, NDRG2, NEBL, NEXN, NF1, NFIC, NFIX, NGFR, NHS, NIBAN1, NIM1K, NIPAL4, NKAIN2, NKD1, NKD2, NLGN3, NLGN4X, NMUR1, NOS1, NOS3, NOTCH3, NPHP1, NPR1, NPR2, NPTX1, NPY1R, NR4A1, NRP1, NRSN1, NTM, NTNG1, NUMBL, NXN, OAZ3, OBSL1, OCIAD2, OLFML2A, OLFML2B, OMD, OR51F1, OR51F2, OR51G2, OR52B2, OR52E2, OR6N2, OSBPL5, OSMR, OSR1, P2RX1, P3H1, P3H3, P4HA3, PALM, PALM2AKAP2, PALMD, PAPPA2, PAQR6, PARD3, PBX1, PCDH11X, PCDH7, PCDH9, PCDHB11, PCDHB4, PCDHB5, PCDHB6, PCDHGA9, PCDHGB2, PCDHGB4, PCDHGB5, PCDHGB6, PCMTD2, PCP4, PDE11A, PDE1A, PDE2A, PDE3B, PDGFRL, PDK2, PDLIM4, PDLIM7, PDZRN4, PEAK1, PECAM1, PELI2, PELI3, PEX5L, PHACTR2, PHETA2, PHF24, PHLDA3, PI16, PIK3IP1, PIK3R6, PIWIL4, PKD1, PKNOX2, PLAC9, PLCB4, PLCE1, PLCG1, PLCL1, PLD3, PLD5, PLEKHH2, PLEKHO1, PLIN4, PLK2, PLN, PLS3, PLXDC1, PLXDC2, PLXNA4, PM20D1, POGK, POLR2I, POLR2K, PPFIA4, PPP1R14A, PPP1R3G, PPP1R9B, PPP2R2B, PRELP, PRICKLE2, PRKCQ, PRR16, PRRG1, PRRT3, PTAFR, PTBP2, PTCHD1, PTGDS, PTGIS, PTGS2, PTP4A3, PTPRM, PWWP3B, PYGM, PYGO1, RAB23, RAB3IL1, RAI2, RAMP2, RASA4, RASGRF2, RASL11B, RASL12, RBIS, RBM20, RBM24, RBPMS, RBPMS2, RCAN2, RDX, RECK, REELD1, RERGL, RFX2, RGMA, RGS18, RGS6, RHOBTB1, RHOJ, RILPL1, RILPL2, RIMKLB, RINL, RIPOR1, RIPOR3, RNF125, RORA, RP1, RPH3A, RPL11, RPL23, RPL36A, RRAS, RSPO1, RSPO3, RSU1, RTL5, RTL8A, RTN4RL1, RYR2, RYR3, S100A11, S100B, S100Z, S1PR1, SALL2, SAMD3, SAMD4A, SATB1, SCARA3, SCD5, SCN2B, SCN7A, SCUBE2, SELENON, SELL, SEMA3F, SEMA4C, SEMA6C, SERPINF1, SERTAD4, SESN3, SESTD1, SETBP1, SFMBT2, SFRP2, SGCA, SGCB, SGCE, SH3BGRL3, SH3BP4, SH3PXD2A, SH3PXD2B, SHANK3, SHE, SHISA2, SHISAL1, SIGLEC5, SIMC1, SKAP1, SLAMF1, SLC16A2, SLC22A17, SLC2A12, SLC2A4, SLC38A1, SLC41A1, SLC4A3, SLC6A1, SLC6A17, SLC7A2, SLC8A1, SLC9A9, SLCO3A1, SLIT1, SLIT2, SLITRK1, SLITRK5, SMARCA1, SMARCD3, SMIM10L2A, SMTN, SNCAIP, SNED1, SNRPN, SOBP, SOSTDC1, SOX10, SOX17, SOX7, SPARCL1, SPATA20, SPEG, SPIN3, SPTB, SRCIN1, SSPN, ST3GAL4, ST6GALNAC2, ST6GALNAC3, ST8SIA1, STAC, STAP1, STARD8, STAT4, STC1, STIMATE, STK32B, STON1, STOX2, SUB1, SUFU, SULF1, SUSD5, SVBP, SVIL, SYNE1, SYNM, SYNRG, SYT11, SYT15, SYTL3, TACC1, TAFA4, TAGLN, TANC2, TBC1D16, TBC1D19, TBC1D4, TBKBP1, TCAF1, TCEA2, TCEAL1, TCF7L1, TEAD2, TEK, TENM2, TENM4, TESPA1, TET1, TGFB1I1, TGFB3, TGFBR2, TGFBR3, TGM2, THBS2, THBS4, THEMIS, THPO, THSD7A, TIMP2, TIMP3, TLL1, TM4SF1, TMEFF2, TMEM200B, TMEM200C, TMEM244, TMEM255A, TMEM74, TMOD1, TMOD2, TMT1A, TNC, TNFRSF13B, TNFRSF1B, TNFSF11, TNS1, TRB, TRERF1, TRH, TRHDE, TRIM47, TRMT9B, TRPC3, TRPC4, TRPC6, TRPS1, TSHZ2, TSHZ3, TSPAN18, TSPAN2, TSPAN5, TSPYL2, TSPYL5, TTC7B, TTC9, TTLL7, TTN, TUBA1C, TUBB4A, TUBB6, TUSC3, TVP23A, TWIST2, UMODL1, UNC13C, URI1, USHBP1, UST, VCL, VEGFD, VIM, VIPR2, VIT, VWA1, VWF, WASF3, WDR17, WIZ, WSCD2, WTIP, XKR4, ZAP70, ZBTB10, ZBTB20, ZBTB47, ZDBF2, ZDHHC8, ZEB2, ZFHX4, ZFP92, ZFPM2, ZHX2, ZHX3, ZKSCAN2, ZNF202, ZNF362, ZNF37A, ZNF385D, ZNF423, ZNF503, ZNF550, ZNF641, ZNF662, ZNF7, ZNF704, ZNF805, ZNF853
